Paper: PMC5517520 (part 5 of 64)
Source: Rummagene, which extracts columns of genes from supplementary tables. Genes are given as human symbols even where the study used another organism, and not in the table's order.

Column: 41598_2017_5960_MOESM4_ESM.xlsx-Supplementary_Table_4-Unnamed_311
Caption: kinase substrates from PhosphoSitePlus6, we generated high, medium and low stringency consensus motifs for 3**4**  Supplementary Table 4
Genes (876): CNOT11, ANKHD1, SPATA31C1, ZIC5, PER2, RBMY1C, MAST3, RNF103-CHMP3, SLC38A5, ANGPTL2, CSPP1, SPAG9, TAPBP, LPAR2, E2F4, SEMA4A, R3HCC1L, NFKB2, CNNM4, PHLDA3, ANKRD36C, SCN2A, TMEM41B, VCAM1, IFT88, UNC5C, SNAPC4, DSG1, CCPG1, DDX31, MDM4, BRD8, EPS8, GLI2, SLC5A2, ZEB1, CREBBP, RIMS3, HES1, CELF1, MUC6, FAM149A, MEX3B, CRTC2, GTF2F2, DLX2, PSMB5, MAGEB16, AP2A2, UNC79, MLH3, TMEM242, TGFBR1, ARID4B, DNAH1, ABCA6, C2CD3, ATOSB, ZFP36, NUP62, MSH4, MBTPS2, MAPT, PRKD3, PHKA2, BCL6B, ALMS1, YEATS2, SBF1, NOP9, LAT2, ATRNL1, SPHK2, ARFGEF1, TNRC18, KLHL38, IRF2BP1, SNX10, CDK19, ADRB1, HGSNAT, TUSC1, CCDC187, LRFN2, SGIP1, DOCK3, TUT4, NUP214, INPPL1, SYN1, FOXF2, MTMR11, LIG3, DSG3, RIMBP2, SKIC2, DENND6A, CRAMP1, UBA6, EFTUD2, KIAA0232, MEF2C, ARPP21, INTS5, CCDC158, CACNA1B, HIRA, SEC14L5, RRP1B, DCAF10, RALGAPA1, CDK2AP1, GDF11, BDP1, TSEN34, FAM53A, MBD6, SMARCAL1, EIF2D, COL4A1, CEP131, ADAMTS5, NHLRC2, P2RX5, BLM, ESCO2, ZNF746, PRKD1, NES, CCDC88B, CX3CL1, FSTL5, EXOC3L2, RMI2, HFM1, UNC93A, UBE2E1, SMG1, SP8, MESP1, DNAH9, FCHSD2, PLAG1, FILIP1, NRG2, SLTM, TTC39A, MGAT1, MUC21, TNRC6B, DALRD3, ST8SIA4, FAM117B, SPATA31A1, APPL1, STIMATE-MUSTN1, CEP85, GMIP, STIMATE, NUTM2G, PPP6R2, TMUB2, SAMD4A, DCTN1, TAOK1, POM121C, TNFRSF11A, SETBP1, POM121, LAIR1, NOXA1, ANKRD11, UBE2O, PCDH11X, FOXO3, ZNF197, ZFAND6, HOXD9, ERICH6B, CELSR3, PTPRZ1, ZAN, KANSL1, ARHGEF17, PCDH1, KIF26B, MYO10, ANAPC5, DACH1, SPATA31A6, GPI, CEP68, LZTS2, MYT1, NUTM2F, SETD1A, RNF186, TGFBR2, NDST1, VSTM2B, DEPTOR, FZD8, ARID1A, MACF1, MOGS, JMJD1C, RNF25, PUM2, AHR, BBC3, USHBP1, RBMY1F, ZNF628, UBQLN1, SRF, BRD10, CCSER1, TEX44, FOXA3, UMPS, MED13, ZBTB9, SYMPK, ALK, PDLIM5, PHLPP2, A4GNT, ANKRD35, MYADM, TERB1, TMEM94, KDM1A, ANKRD24, MGAT5B, NFRKB, CAMSAP1, GIPC2, JDP2, POLE, ADCY5, HYDIN, ARID4A, TOB2, CDC20B, ZNF577, DNTTIP2, COP1, MTCL3, SVIL, ANKRD36, SART1, LRRC7, HECTD1, KIAA0586, TAOK3, PLEKHA2, ELF1, CHRNA5, MATN3, SPNS3, P2RY4, ARFGEF3, SON, PCSK1, STAG1, GP1BA, HBZ, DACT3, ANK1, MUC4, MAP3K7, ARRB1, LMTK3, MAPK8IP1, SPEM2, ZSWIM8, MAP7D2, AHNAK2, DYRK4, ESPL1, RFX1, TRIM39, FBXW8, EFCAB6, BPTF, DMRTA2, ZC3H6, UMODL1, RASIP1, FREM2, SCML1, EOMES, DMPK, HCFC1, OS9, ANKRD34B, MUC3A, DNAH17, EIF3B, E4F1, MUC2, TRIM33, STAG2, EMID1, RTEL1, PRKD2, CDAN1, OAZ2, ERN1, PEG3, LAMB2, EFCC1, PDGFRB, SREBF2, ARAP3, SRCAP, NAV1, CHTF18, SPIN2A, ZBTB4, TACC2, CELF2, ZNF280B, DENND2B, STAB1, MUC22, SPAG8, TRIO, SLC1A7, MICALL1, OSER1, IGDCC4, USP37, SPATA31C2, SPRTN, DISP3, CDK16, CBX2, SOWAHA, ATF7IP, LGALS3, COL14A1, USP11, MPHOSPH9, PEX14, APOL6, SLC45A1, EVX2, FLNC, MAP3K12, ZNF703, RERE, RP1L1, MPV17, ALPK3, IGSF11, BCORL1, SH2B1, PPP1R13B, PAN2, CD6, PHRF1, NR1H2, TRIP11, TLX2, TSHZ2, ITSN2, PRPF40B, NFKB1, SCAF1, NFAT5, KSR1, NACAD, OLFM1, FOXD2, LMO7, ERICH3, ZCCHC10, DHX34, AFG3L2, EIF3CL, GARIN4, ZBTB46, SPECC1L, SPHKAP, MED1, GLRA2, CX3CR1, GLIS3, PKN1, SPIN2B, FLCN, SMAD2, RANBP3L, NR1D1, ASL, ZBTB16, SLC2A4RG, TIAM2, CIC, SHB, AK3, DIP2B, SPATA31A5, CMYA5, TEAD4, MESP2, AZI2, ELMO3, OR10A2, NUP205, ARID1B, EAF1, HDGFL2, DIDO1, PCGF2, ADGRV1, PGR, SUZ12, HDAC5, ASAP1, ARNT, AKAP12, BUB3, C4B, USF3, CSF2RB, NBEA, ZNF217, ANKHD1-EIF4EBP3, C8orf34, MTSS2, NAIF1, LRRC4B, ZNF513, CFAP47, CDH3, WNK1, NAV2, CDH6, C5orf52, PLIN4, CEP43, PPIF, PDXDC1, HERC3, FOCAD, PPARD, HECA, ZNF469, SFT2D2, STK36, IFITM10, CLUH, JUND, ITGA2B, ACKR1, CLMN, BRD3, SLC16A8, PTGER1, IRAG1, FBXO46, PLPP6, TSNARE1, NFATC4, ARMH2, SHISA9, ARHGEF16, MUC12, SLC38A3, EGR3, MBD4, CUL9, CNTN5, JADE2, KIF3C, FRMPD3, GLI3, PXDN, MEP1A, DNAH6, HOXA11, DCLK2, NECAP1, THBD, PCDH11Y, SPATA31D3, RPS6KA5, CHIA, LRCH3, NUDT17, SOWAHC, GSK3A, PRRT3, C4A, MUC16, GDF1, HCN4, UBTFL1, SLC19A1, DOCK7, KDM6B, TM2D2, PLCH2, TREH, RTN4RL2, NCBP3, PEMT, CAPN10, ELAC2, DOCK6, TWIST1, PLEC, MIA3, LZTS3, SPRED3, TMEM177, FEV, SYNE1, ELK1, CRTC1, PKD1, SIX5, BLTP2, NCOR2, DUSP8, RBMY1B, RPTOR, AHDC1, MNX1, POU2AF2, NEURL4, DSC3, DNAH8, BEND7, FES, UBR4, DMBT1, PRUNE2, SPC25, BRCA2, PRG4, TOX2, AGMAT, POP1, RAD23B, WDR70, PLEKHH1, STAG3, OSBPL10, CCDC85C, PKP4, NPAP1, MMP2, SPATA31A7, DOP1B, POU2F1, TBC1D10B, SPATA31A3, PNPLA6, PBXIP1, PHACTR3, PSME3IP1, ANTXR2, CPD, SLC9A7, KIT, ITGAE, TUBGCP6, SALL3, CHD1, WDR81, BAZ2B, RBM39, SLC10A3, EPHA3, CDON, SZT2, CEL, BHLHA15, NR0B2, SMTNL1, HECTD3, CLDN3, ZFHX2, CACNA1I, PKD1L2, BRD2, ADCY8, BLTP1, TENM2, TRAPPC9, SNAP91, CHRDL2, CDH16, HTT, KRT76, ASIC4, DUOX2, NACA, FGD6, AFF3, TGFB1I1, PLEKHG3, ANKRD50, NKX6-1, ADAMTS12, ATXN1, NCKAP5, SPATA31D4, RGL4, PSD, AARS1, NXNL1, TMEM131L, EN1, IRX2, MKI67, VPS13A, SSH2, RNF103, RBM25, ARHGAP9, MCM2, SOX11, SALL2, DPEP2, KCNK7, SLC1A6, SIPA1L1, CCDC66, FANCD2, TP53BP1, LHX5, ACVR1C, MUC17, GARNL3, GREM2, ADAMTS4, ABCA3, CNNM2, MYOCD, DMTF1, HIPK3, UBN2, CNTN1, HSD17B4, GLRA1, RPS6KB1, RGS3, HSPG2, GLRA3, FOXN1, CASK, OBSCN, IGFN1, SLC1A5, RNF207, ARHGAP39, NUDT22, CADPS, SPATA31D1, MCC, HDAC6, RPRD2, ATG9A, VASN, NFE2L3, NUP153, ZNF518A, LMTK1, HECTD4, CCNF, TRIM24, SHROOM2, PUM1, PPARG, OVOL1, KMT2D, PHF20L1, KDM3B, MYBL1, ACVR1B, SLC24A3, RANBP3, TRRAP, KRT24, CENPU, MADCAM1, MUC19, RPS6KA4, SLC44A2, SUN2, DVL1, TRIOBP, HOXA13, SLC26A5, SETD2, DLG5, CELSR2, NFIB, CNTNAP5, ZNF169, PER1, SLC35D4, IGF1R, ZC3H7A, ZNF316, QRSL1, ANKRD42, C20orf141, MYOM2, CBL, MAP3K3, MYPN, DMRTA1, ENG, ZIC1, EML3, DMRT1, ZFC3H1, LRRC46, ZNF462, GRIPAP1, VPS13B, YTHDF3, DGKD, RGS9, CLASP2, SKOR1, PITPNM1, MT-ND5, RBM15B, MAP3K11, CHRNE, MYO5C, SDK1, TBC1D22A, TECPR1, INPP5F, SUSD2, SAMD4B, CDC50B, PERM1, PRR36, PRRT2, MAPKAPK3, FOXD1, RPN2, TANGO6, UBQLN2, RBM15, ARHGEF40, CACNA1G, ADRA1D, MAML1, SMTN, PARP8, SEPSECS, MIDN, TPR, ADAMTS7, ACAN, BHLHE22, LDB1, SPTBN4, KLK7, RAD54L2, LRBA, ABCA1, UBR5, TLN2, LIPH, MAGEC3, TIMM17B, PPP1R10, DGKI, MINDY2, MGMT, MUC5B, CUL4B, FRY, CDH18, ZBTB40, ZXDB, NKX1-1, DQX1, CCDC13, CACNA2D3, ERI2, DPH5, KRABD3, TRPC4AP, SSH1, CHD8, SKA3, PDLIM2, SOX7, C19orf33, ANKRD36B, PKDREJ, SYNJ2, SLC31A2, FARP1, OLIG2, CAMTA2, EIF3C, SSR1, ZNF236, TBK1, GABRQ, USP38, HOXB3, PRKAA2, CFAP52, GREB1, FOXP2, USP14, ZC3H4, MPRIP, ACSM1, EDC4, WDR25, HOXD11, COL25A1, GCN1, FPR3, SLC26A3, TBL1X, PLXNA1, RAX2, BRDT, ABCA4, SPEN, PKHD1L1, GLB1L3, SEC31A, GPRASP2, NHSL1, MICAL2, KCNT1, MON1B, CST4, HIP1R, RELB, NFYB, TTN, RTL6, HUWE1, XRCC4, MAP1B, ADGRG4, LRRC32, CREBRF, KCNH3, MUC5AC, HERC1, ZNF281, SYNE2, RALGDS, PRMT2IP, ZBED4, RIMS1, UBXN7, RALGAPB, S1PR5, PLCE1, HASPIN, TTI1, ONECUT3, INTS12, IKBKB, ITPRID2, RTBDN, PLEKHG4B

Column: 41598_2017_5960_MOESM4_ESM.xlsx-Supplementary_Table_4-Unnamed_312
Caption: kinase substrates from PhosphoSitePlus6, we generated high, medium and low stringency consensus motifs for 3**4**  Supplementary Table 4
Genes (7): H3C15, H3-4, H3-7, H3-5, H3-3A, H3C1, TGM2

Column: 41598_2017_5960_MOESM4_ESM.xlsx-Supplementary_Table_4-Unnamed_314
Caption: kinase substrates from PhosphoSitePlus6, we generated high, medium and low stringency consensus motifs for 3**4**  Supplementary Table 4
Genes (8): H3C1, H3C15, H3-5, H3-4, H3-7, TLK1, RAD9A, H3-3A

Column: 41598_2017_5960_MOESM4_ESM.xlsx-Supplementary_Table_4-Unnamed_320
Caption: kinase substrates from PhosphoSitePlus6, we generated high, medium and low stringency consensus motifs for 3**4**  Supplementary Table 4
Genes (365): AEBP2, COIL, DDX50, SOWAHC, KIR2DL5A, NCKIPSD, SSC5D, MYCBP2, KCNMA1, PRDM8, PRRC2A, CHD1, KANK3, MUC16, FAM114A1, GNPTAB, TEF, FOXC1, KRT10, ZNF865, ZIC5, BCL9L, SRCAP, ANKS1A, CCNT2, TENT4A, EGR1, CNOT11, HEG1, WNK1, ZIC2, DACH1, RALGDS, SREBF2, BRSK2, C11orf24, MAP3K12, NR1D1, NFE2L1, ZBTB22, USP31, NCOA3, COL5A2, ZNF703, EN1, PITPNM2, ATXN7, KRT9, TPGS2, KRT77, FAM110D, SRCIN1, TAF15, HCN2, STARD9, ARRDC3, RBMXL2, SPATS1, KCND1, ARL6IP4, FAM133A, TMEM40, UTF1, KRT5, NBEA, ZBTB4, TNRC18, ZFHX3, SLC4A5, DBF4B, FGF5, ZNF746, BAG6, SERTAD4, CCNF, SLC8A2, PLPPR3, WIPF1, EML3, KCNB1, MICALL2, SOX11, SHANK1, BRD3, ARNT2, FIGNL2, RGS12, WWC3, NPAS1, SPEN, PPP1R14C, XCR1, ZNF532, KRT79, AJAP1, TRIOBP, WWC2, CBL, MTCL3, CIRSR, ASPH, ONECUT3, CFAP97, NPFFR1, BRD4, MAST1, MBTPS2, CHD9, DMWD, DLX2, KSR1, MN1, DMKN, LRRC4B, ZSWIM8, RGL3, CHD8, MIDN, CACNA1A, SPTY2D1, KRT2, UNC5B, CCDC85C, EDC4, CACNG8, SRPK3, MLLT3, TNKS, GAREM2, SLTM, TMEM132A, RFX1, CLASRP, RLIM, MEIOSIN, ZAN, KRT1, UBXN4, SNAPC4, MEX3C, BLTP1, RIPK3, CADPS, SRRM2, NUP50, COL7A1, RNPS1, PHRF1, HOXB3, MUC19, TBX22, CHIA, TRIO, E2F4, FOXI1, NOL8, RBM15B, SPATA2, WTIP, USP5, TRIM24, SEC16A, KLF15, RANBP10, JMJD6, RDH11, BSPRY, EAF1, SUZ12, SRRM4, ZCCHC10, SYNPO2L, FOXF2, MAP3K13, ANKRD24, CHERP, OVOL2, TCF20, LILRB1, PNPLA1, DMRTA2, FAM133B, RALY, LRFN1, RUSC2, ANKRD13B, PDZD2, FUS, FNIP1, GTF2IRD1, CWC22, PPP1R9A, CASKIN2, DAZAP1, HSPB7, OLFM4, GSK3A, REXO1, DLGAP3, DISP2, KLF12, NOLC1, ZFC3H1, TCF7L1, TBC1D4, HCN4, CREBZF, EIF4ENIF1, NAP1L3, KIF26B, PURA, MEX3B, ARID1B, PRAMEF20, BSN, SYNJ1, KCTD12, MAPT, ZNF503, TTBK1, ZNF318, MTHFSD, UBTF, ZNF281, AFF4, BRSK1, KMT2C, MPRIP, SH3RF3, PBX2, PLPP6, KRT76, USP24, PNISR, ARID1A, LMNA, PPARA, FAM193B, PXK, HSPA2, ZC3H18, RIN1, SSBP4, PPP1R13B, ZSWIM6, MUC5AC, RBPMS2, YLPM1, ITPKB, APC, HELB, PERM1, SBF1, SUPT6H, ITGB1BP1, FOXA1, SETD1A, NKX6-1, ZNF512B, PPRC1, OTUD5, SGIP1, CNOT3, BHLHE22, KIR2DL5B, IRF2BPL, SPEG, COL4A3, BAHCC1, SALL1, ULK1, NR1H2, ANKHD1, MLLT6, PPP4R3A, TMEM200B, PRR12, SCAF1, VILL, ACIN1, ZNF687, SRP68, ZNF219, POU4F2, HRNR, FOXA3, RAD23B, FHOD1, TRIM71, SHE, EMILIN3, RECQL4, MAST2, COL3A1, PPIG, COL4A1, YEATS2, TSEN2, KAT6A, ADRM1, SLC30A1, SPAG8, BRD2, PRDM2, SYNGAP1, NUFIP2, COP1, OLIG1, VPS35L, CIC, BAG3, CLMP, PER3, SMPD4, VCF1, RAD54L2, FYCO1, PKN1, ATN1, ANKHD1-EIF4EBP3, NCOR2, MAP2K4, TRIM41, TWIST1, COL12A1, PNN, COL14A1, INSM1, PRR36, GOLGA7B, TERF2, ROBO4, RXRB, CITED2, KMT2A, YY1, ASIC4, FOXK1, SH3BP1, TEX2, NKX1-2, ADGRL3, ZNF827, SRRM1, COL2A1, SCN10A, COL18A1, NAF1, TJP1, CBARP, EGR4, RPS6KA4, FLRT2, DUSP7, AFF3, ATXN2, KLHL1, ARAP3, RBM15, CCDC188, NEURL4, ILDR2, USP34, CEBPB, SETD1B

Column: 41598_2017_5960_MOESM4_ESM.xlsx-Supplementary_Table_4-Unnamed_321
Caption: kinase substrates from PhosphoSitePlus6, we generated high, medium and low stringency consensus motifs for 3**4**  Supplementary Table 4
Genes (14): TTLL7, FAM133A, KIF2A, BOP1, SOX4, ZNF653, SNAPC4, NOLC1, DCAF5, EPB41L2, FAM133B, ARID4B, SV2A, TTBK2

Column: 41598_2017_5960_MOESM4_ESM.xlsx-Supplementary_Table_4-Unnamed_322
Caption: kinase substrates from PhosphoSitePlus6, we generated high, medium and low stringency consensus motifs for 3**4**  Supplementary Table 4
Genes (348): NUAK1, SCN9A, TMED8, MAGEA9, TUT1, MBTPS2, SRRM2, GORASP2, HFM1, CACNA2D3, RANBP10, COMMD9, EDC4, VSX2, PPP2R5D, ZCCHC10, RPRD2, LZTS2, MTHFR, PRDM15, TTK, SMG5, SYNE1, TNRC18, OPN1LW, KLHL34, TCF7L2, BRWD1, SYVN1, OTUB2, NFE2L1, KIAA1549L, MPHOSPH9, PSMD9, MUC20, HOXD13, HNRNPC, TCOF1, HECTD4, SH2B1, TEF, IQSEC3, ATRX, BCL10, SERPINB9, AMMECR1, CYP2D7, KANK1, USH1C, DLGAP1, PTPN13, BHLHE22, FAM193B, GTF2IRD1, HEG1, BCL2L14, SERPINB6, OR13C2, TDRD6, GPAT2, PHLPP2, CCT6B, SMG6, ATAD2B, PACS1, AKAP6, IVNS1ABP, SHC1, UBN1, CD300LG, TSNARE1, TNKS, SETD1B, AP5B1, SRBD1, SERPINB8, PPIG, SPR, OPN1MW3, RNF111, RNPS1, ZNF507, COPG2, CD274, USP47, GBF1, MYH9, PROM2, ATXN7L1, SNRNP200, MICAL2, SPEN, KIF13A, NAV2, SLF1, MRTFB, CHD8, ITPRID2, ASTN2, KCNMA1, ZNF334, CEP164, QSER1, MEIOSIN, ARID1B, SLTM, EFCAB13, OR13C5, PLXNA1, OVGP1, GNPAT, OBI1, PGAM2, HSF2, OR13C9, USP24, LRIF1, MUC17, NOLC1, HIVEP2, TMEM132B, TNFRSF1B, COL18A1, JCAD, CLEC16A, EAF2, CCDC30, ATP7A, ING3, FAM133B, LMTK2, PNN, SPATA2, TRPM8, ITGB1BP1, CTDP1, ZMYM2, BICC1, RECQL5, HNRNPCL2, P2RY14, CWC22, ANKRD17, CYP2D6, RP1, IRS2, MARK3, CASS4, NEFH, NUDCD3, MSR1, SKIDA1, ENOSF1, BPTF, TRRAP, JRKL, MEAK7, CIAPIN1, INTS1, PRG4, KDM3B, HEATR9, RGS9, TTBK2, DAAM1, MTA1, JMJD6, FEM1C, SERPINC1, VCP, C12orf56, CBX2, MEX3B, TEX15, KIF20A, CMIP, KMT2A, YTHDC1, PPRC1, NDST4, ABCA1, CTNND2, ARHGAP33, BRDT, AQP7, POU2F1, CABP1, CDKN2AIP, BRD2, PLCB3, ATAD5, NBEA, SERPINB1, PLCE1, MAST2, OPN1MW, MROH6, SMG8, GPR32, ZMYM4, SHE, R3HCC1, ZNF490, NXF2, BAP1, PIGQ, PALLD, MDC1, CLIP2, BRD4, ZNF207, CLASP1, CEP162, HNRNPCL3, CKAP4, ANK3, ZBTB4, OPN1MW2, DSPP, PACRGL, CATSPER3, TFEC, POU6F2, NEMF, PLEKHD1, ZNF609, LRRCC1, NAP1L3, RAB11FIP5, KIN, CFDP1, SCN3A, DACH1, AP3B2, HAUS8, MYH14, UBXN11, ARL6IP4, ZFAND6, NKTR, PPFIA3, IRF2BPL, CLCN1, HNRNPCL1, RALGDS, BRPF1, MUC12, TLE3, ADD1, CRYBG3, ARHGEF18, NAF1, HEY1, NEXMIF, NEK4, HOXD9, ARHGAP32, NOD2, GPATCH1, VPS8, WDHD1, HSPB7, HDGFL2, TSTD2, HNRNPCL4, TEP1, OTX1, MLLT3, CDHR2, PCLAF, LCA5, RESF1, NKX6-1, SRRM1, DNMT1, GGT7, CDC25B, SCARF1, MYO7B, DNAH7, FYB1, PLAG1, ZFAND5, NUP188, SDCBP, AHNAK2, E2F4, ACIN1, DIP2B, AFF3, CHD9, TNFAIP8, RLIM, KAT6A, CDADC1, CIC, LPIN1, SAP130, SENP7, SLC7A13, CHD1, ANLN, EEA1, OLIG2, ZNF148, ATAD2, EP400, PDZRN4, CEP170, FAM133A, SDCBP2, FOXRED2, AP3B1, RAD52, MROH2B, CALCOCO2, CIRSR, NRG2, INTS12, TENT4A, SAMD14, LOXHD1, TMEM40, ZNF703, EZHIP, TCF7L1, CASP9, SETD1A, PRR16, MAST3, BICRA, GFRA1, SEC14L1, STOX1, COG3, AKAP12, MKRN1, ZNF865, VPS35L, MUC3B, DNTTIP2, KLHL1, GPR101, EVI5, XPNPEP3, AUTS2, PHC2, NAV3

Column: 41598_2017_5960_MOESM4_ESM.xlsx-Supplementary_Table_4-Unnamed_324
Caption: kinase substrates from PhosphoSitePlus6, we generated high, medium and low stringency consensus motifs for 3**4**  Supplementary Table 4
Genes (43): SECISBP2, SYNRG, PLEKHG5, NBPF6, TSC22D3, SNAI1, PRPF8, GGCX, RAMAC, CWF19L2, TYK2, AFM, KIAA1586, MRPL35, ACAD11, LAMA3, MAMDC2, INHBB, NRL, RACK1, NBPF4, KLF10, SIVA1, GJA1, KIAA1671, TH, AFDN, MYO1H, SETD1A, ROBO3, COL20A1, MACF1, ZZZ3, IL13RA1, TSC22D2, GID4, TSC22D1, RBBP8NL, NRIP1, GGPS1, IFNAR1, MAP1B, KCNG4

Column: 41598_2017_5960_MOESM4_ESM.xlsx-Supplementary_Table_4-Unnamed_325
Caption: kinase substrates from PhosphoSitePlus6, we generated high, medium and low stringency consensus motifs for 3**4**  Supplementary Table 4
Genes (6): KBTBD13, OMG, MUC5AC, WNK4, RB1, MUC3A

Column: 41598_2017_5960_MOESM4_ESM.xlsx-Supplementary_Table_4-Unnamed_326
Caption: kinase substrates from PhosphoSitePlus6, we generated high, medium and low stringency consensus motifs for 3**4**  Supplementary Table 4
Genes (5): SRCAP, ULK1, FGFBP3, HDAC9, GRM4

Column: 41598_2017_5960_MOESM4_ESM.xlsx-Supplementary_Table_4-Unnamed_330
Caption: kinase substrates from PhosphoSitePlus6, we generated high, medium and low stringency consensus motifs for 3**4**  Supplementary Table 4
Genes (13): FLT1, KDR, TAS1R1, PFN1, HR, KLHL17, PKD1L1, RYR1, FLT4, TTLL13, PTPRF, ADA, DUOX2

Column: 41598_2017_5960_MOESM4_ESM.xlsx-Supplementary_Table_4-Unnamed_331
Caption: kinase substrates from PhosphoSitePlus6, we generated high, medium and low stringency consensus motifs for 3**4**  Supplementary Table 4
Genes (32): MACO1, TCP11, H3-3A, H3C1, ATF2, JUN, TSGA10, OBSCN, PLEKHM1, ATF7, PRDM4, TP53, NCKAP5, CENPF, RPRD2, NRDE2, CXXC5, CACNA1G, LDB2, COIL, ZCCHC8, PLPPR4, SUGP1, RPN1, H3-5, EPPK1, DBR1, VRK1, H3C15, L3MBTL3, H3-7, H3-4

Column: 41598_2017_5960_MOESM4_ESM.xlsx-Supplementary_Table_4-Unnamed_333
Caption: kinase substrates from PhosphoSitePlus6, we generated high, medium and low stringency consensus motifs for 3**4**  Supplementary Table 4
Genes (6): CDK1, WEE1, CDK3, HSP90AB1, HSP90AA1, CDK2

Column: 41598_2017_5960_MOESM4_ESM.xlsx-Supplementary_Table_4-Unnamed_334
Caption: kinase substrates from PhosphoSitePlus6, we generated high, medium and low stringency consensus motifs for 3**4**  Supplementary Table 4
Genes (12): SLC12A5, SLC12A6, OXSR1, STK39, TGM5, WNK2, SYT2, ALK, SLC12A4, WNK1, WNK4, AP3B2

Column: 41598_2017_5960_MOESM4_ESM.xlsx-Supplementary_Table_4-Unnamed_336
Caption: kinase substrates from PhosphoSitePlus6, we generated high, medium and low stringency consensus motifs for 3**4**  Supplementary Table 4
Genes (8): SLC12A2, WNK3, SLC12A6, SLC12A4, SLC12A1, WNK2, WNK4, WNK1

Column: 41598_2017_5960_MOESM4_ESM.xlsx-Supplementary_Table_4-Unnamed_338
Caption: kinase substrates from PhosphoSitePlus6, we generated high, medium and low stringency consensus motifs for 3**4**  Supplementary Table 4
Genes (37): TRPV3, CTNNA3, TTN, PTK2, DTX4, WBP2, ITGA2B, PAMR1, COL11A2, MTMR12, WT1, LMO7, DPYSL2, COL6A2, YES1, LRPPRC, KMT5A, ILF2, PTGES2, NUFIP2, SRC, OR52E1, LCK, FYN, CDK4, MAP3K19, MIA3, RPL9, PADI3, TSPOAP1, VCAN, CDC37, SNX9, CDK12, CDKN1B, CDK13, MUC4

Column: 41598_2017_5960_MOESM4_ESM.xlsx-Supplementary_Table_4-Unnamed_340
Caption: kinase substrates from PhosphoSitePlus6, we generated high, medium and low stringency consensus motifs for 3**4**  Supplementary Table 4
Genes (6): H3C15, H3-7, H3C1, CHEK2, H3-3A, MAP3K20

Column: 41598_2017_5960_MOESM5_ESM.xlsx-Supplementary_Table_5-Unnamed_1
Caption: (PKSP) search to identify novel putative substrates of these kinases. The resulting search produced 1234**5**  Supplementary Table 5
Genes (290): CTC1, CLASP1, BYSL, MESP2, FKBP6, NCKAP5L, ATR, SLC25A28, GRIK5, SANBR, CUL9, HGS, DUOX2, NLGN4Y, RFWD3, ZMYND8, FBRS, SCARF1, EBF1, APOL4, DNASE1L1, CCDC158, C1QTNF8, GTF2H2C, ATN1, RNF128, ATP10D, PRXL2A, METTL27, SATB2, FCER1G, ZNF865, PJA2, CC2D2A, CDC37, PLEKHA4, MUC3A, CLASP2, PGAP4, PACS1, SUPV3L1, LIX1, JUN, CFAP46, PLCG1, MYO15A, CAPN1, OAT, HDGFL2, TAMALIN, SAMTOR, TRMT11, DNAJC1, TFF3, MDM2, SIK3, ENTREP1, CLTCL1, DACH2, BRCA2, EBF4, POLQ, DLG1, MUC16, TNFRSF25, EPPK1, PRDX2, MRPL23, TAF8, PLPP1, HSF1, ERBB3, GK2, SIPA1L1, CLUL1, FAM168A, LHX3, MEF2B, HSH2D, ZNF219, LNPEP, BSN, FLT1, KNL1, TK2, BAIAP3, SLC7A6OS, CCNYL1, MAP3K10, PRRX2, CUL4A, PDE6A, PHKA1, LMBR1L, NLGN1, ESPNL, DPP6, PTPRO, TG, WASHC5, NID1, ANKS1B, ELAPOR2, SBF2, RAX, SLC45A3, LMOD2, MAGI2, REXO1, STAT4, CHD3, UBE2O, EFS, USH2A, SYNDIG1L, WFIKKN1, NPHP3, GTF2H2, RFX4, PRDM16, ELOA, BICD1, BCAR1, FAM111B, GK3, OCLN, NUAK2, GDA, VOPP1, IRX3, INTS4, F5, QRICH2, TTLL6, SLC25A37, PDLIM4, KLHDC3, GTPBP4, MBLAC1, CORIN, C12orf56, NSUN7, PKHD1, BAHD1, DCST1, GRIK4, DDX59, MARK1, FOXI2, EPB41L5, JUND, PSD, ZNF652, YES1, ACD, KLF4, MARK3, CTRL, DOT1L, MARK2, TTN, CLN3, SIK1, CCDC142, NLGN3, PPP1R8, SCN5A, SHC3, ZNRF4, SCAND3, PEF1, CGNL1, BICD2, BCL6, LRP1, PRRG2, CBLB, KMT2D, NUAK1, PTPRB, B3GNT2, SYNM, HTRA2, SIN3A, OTUD7B, SYNE2, ACAD11, GABRG2, RYR1, SLC22A3, MKX, GHR, RAPGEF1, MT-ND6, APC2, ANKS1A, NIM1K, GSDMC, C2CD3, WHRN, ATM, PROM2, SPATA2L, SMAD6, BCL9L, USP4, AKTIP, DCLRE1A, CARD6, PADI3, PCDH8, ESYT3, EIF4G3, ATXN7L1, ITGB4, MARK4, NLGN4X, N4BP3, EBF3, IRAG1, CAMSAP1, FAM151A, FOXD3, OTUD7A, RHEX, DAPP1, HK1, FHIP1A, SHANK1, RALGAPA2, MUC3B, SKAP1, FOXE3, SIK2, MYO9B, CUL4B, JUNB, EBF2, CRK, CAMSAP3, RPAP2, MED12, CELSR1, SERPINI1, MSX2, RABGAP1L, WDR6, GK, ITGA5, APOL3, NLGN2, ATIC, SYT5, LARP4B, LYPD5, TREX1, GSTP1, BORCS8-MEF2B, ARAP2, LTBP4, MDH1, LRP1B, FHIP1B, PPP2R3A, TP63, SPSB3, ATG14, RNF103, MAB21L4, PXN, LOC102724428, DIPK1A, ACTRT1, SORL1, RNF103-CHMP3, GJB4, GPM6B, TACR1, P4HA2, ADGRV1, ROBO1, MAP3K5, CMYA5, ENTREP2, FSD2, ITGAV, ULK4, PTPN13, LAMA1, EPOR

Column: 41598_2017_5960_MOESM5_ESM.xlsx-Supplementary_Table_5-Unnamed_2
Caption: (PKSP) search to identify novel putative substrates of these kinases. The resulting search produced 1234**5**  Supplementary Table 5
Genes (66): H1-7, MACROH2A2, BRCA2, WAS, CAPN13, CD3E, RELN, HEATR5A, MMP3, SLC6A13, HERC3, WWOX, LY75, SERINC3, PALM2AKAP2, CDH20, AKT2, PXK, CDH5, TRIM27, NXPE3, AKT1, TDRD7, PRKACG, ZC3H11B, DNAH5, BPTF, ATP13A3, KDM3A, ZNF106, DNAH3, RXFP2, ERCC6L, SLC6A6, AR, DCT, FGF9, SLC5A5, DPP3, LOXHD1, PCDHB15, ARFGEF3, ADGRF5, TMEM102, DLG3, SLC6A3, TTBK2, SPATS1, TNK2, CAMSAP1, OVGP1, WASL, CSMD2, MMP27, CDC42BPA, MLH3, NEK11, CCSER1, CHP2, EGFL7, QTGAL, ARB2A, PRKACA, ACSF2, OR13D1, GRK5

Column: 41598_2017_5960_MOESM5_ESM.xlsx-Supplementary_Table_5-Unnamed_3
Caption: (PKSP) search to identify novel putative substrates of these kinases. The resulting search produced 1234**5**  Supplementary Table 5
Genes (364): ITPKB, IL1RAP, PRELID1, ARHGEF6, CHD9, NR4A1, CYP4F3, POMC, PIGS, WNK4, ABCC10, RBM17, BCLAF1, CCDC186, PRPF40A, CHMP7, SNPH, TMC2, CCNY, AIFM2, POM121, RPUSD3, PNN, METRN, PGBD5, NEDD4L, HS6ST2, TEX22, FBRSL1, TFR2, ZMAT5, ZNF8, CASR, MAST1, LSM11, ZFP91, LAMB2, MYC, KMT2D, LSR, USP31, TSC2, DVL1, PLEKHG1, FIRRM, SELENON, NGF, ROBO4, KIAA1671, PNISR, EMSY, ITGB1BP1, RIPK1, MAGEB4, TNRC6B, FLG, RAB11FIP4, DPYSL2, TOPORS, SPPL2B, TTLL9, OSBPL10, ATXN7L1, RAP1GAP2, KCNV2, DBNDD2, BCORL1, RUBCN, FOXO4, HLCS, DTX1, C17orf78, ATAD2, ASCL2, LMNB2, GOLGA4, ABCA3, CWF19L1, PER3, MAP2, MARF1, GARIN5B, HUWE1, PCLO, NUDT15, FANCD2, CLOCK, SNURF, TTBK1, MEOX1, FDX1, ALOX12, FYCO1, CYP4F2, ZNF185, NCBP3, DMRTA1, DCUN1D2, SPOCD1, CFAP97, NKAPL, PPM1H, ADAMTS13, SPMAP2, MPIG6B, MUC21, CLK3, STK35, DOK3, PCNX3, SRRM4, SRRM2, PCDHB15, OLFM4, DGKI, SUPT5H, GPR162, SLC19A1, IQSEC2, TMPRSS13, SNRNP48, AGAP2, TLK1, TMEM18, ATXN7, RAPGEF5, GABRA4, HIRIP3, CNOT2, CCDC9B, ADM, PKN1, SP8, POM121C, SMTN, DNAJC6, GDF2, SORL1, CCNI2, GPR153, PCDH8, GSK3B, PPARGC1B, MASTL, HYCC1, PCDHA2, SACK1A, SYT10, KIF1C, ASAP1, JPH4, MAST2, TSLIG2, ATAT1, WNK2, RAB11FIP3, BAIAP2L2, SRSF7, HCN4, HLA-C, TEPSIN, DNMT3B, BRSK1, RAI1, BEND7, NES, ALDH16A1, ZFC3H1, GLIS3, PTGER1, PLEC, PCM1, ARHGEF2, ACIN1, ZBBX, RBM15, KRT82, PTOV1, PCDHB11, FAT2, ZDHHC8, NME4, EEIG2, ZSWIM8, ESPL1, ZNF652, REV3L, INPP5F, ESPN, ANKRD34A, ZNRF2, MYO18A, CLASRP, BCL11B, UNC13D, ANGPTL4, ELFN1, PPP1R16B, IRS2, SPTBN4, KLHL4, NYX, CPAP, HOXD4, CCDC27, LRRC26, CAMK4, ARHGEF28, TBC1D16, SPATC1, POU4F2, SHE, AZU1, NRDC, ENTPD4, ZNF608, RAB11FIP5, INTS6L, CUL4A, ARL6IP4, NDRG2, SZT2, UBE2E1, RSRC1, ZNF703, SRSF11, CABP4, IDS, ZC3H13, FAM193B, RESF1, LRIT3, SF3B2, THRAP3, CELSR1, BRD3, PPP1R3E, BAIAP2, NDRG4, PCDHA5, UBAP2L, ARRDC3, UBL7, CSRNP1, SPECC1L, ACLY, BRICD5, NUP133, GSDMD, IQSEC1, SLC35H1, PLPPR4, FAM13B, CACNA1H, TAOK1, NKTR, PBRM1, SEMA4B, GLI2, LONP1, H2AB1, KCND1, GLI3, PTGDR2, MTERF4, CGNL1, ZC3H18, CXXC4, NPAS4, MAPK8IP3, PCDH19, SH3RF3, MDFIC, EIF2AK3, RNASET2, CHRNE, TMEM177, RNPS1, SIGLECL1, SRRM3, C1orf198, SOWAHA, CNOT6, PRAM1, PPP1R3D, DLGAP3, PCARE, CATSPER4, SPAG1, CCKBR, PIP5K1A, ZRANB2, PCNX1, RIPOR2, TBX3, MARK2, SIX5, NEK9, NAV3, ANAPC1, SRRM1, PC, LIMA1, SCNN1A, GON4L, RSBN1, KLHDC9, NR4A3, DDX28, KIF1A, CCSER1, CAMK1G, PICALM, RAP1GAP, MAST3, DNAAF3, ABCC12, KIF13B, GSDME, CIMAP1D, ASAP3, MAPK4, P2RY13, NAV2, IL9R, CHCHD6, TTC14, CUL9, DCHS2, HADH, TRPC6, PPFIBP1, FAM161B, KIF3A, MAGEB6B, INO80, EML3, TXNIP, TINF2, RBM15B, HMGXB4, GJC2, CENPV, H2AB2, ARMC5, NFRKB, CLASP1, SRSF5, SPATA6L, PPP1R16A, CIC, TENT4B, SMPD3, DLGAP2, FANCC, ZNF503, CACNA1G, C6orf15, MAPRE2, SLAIN1, BRWD3, PER1, FRS3, VEGFA
